Source: Rummagene, which extracts columns of genes from supplementary tables. Genes are given as human symbols even where the study used another organism, and not in the table's order.

Genes (1963): AACS AAK1 ABHD16B ABHD2 ABHD4 ABITRAM ACACB ACADS ACAP2 ACBD3 ACOT9 ACP1 ACP2 ACSF3 ACSL3 ACTR3C ACTR8 ACVR2A ADAM17 ADAMTS15 ADAMTS4 ADAT1 ADAT2 ADCK2 ADM2 ADPRHL1 ADPRS ADRM1 ADSL ADTRP AEBP2 AEN AFAP1 AFF1 AGPAT2 AGTPBP1 AHCTF1 AHR AIFM2 AIRIM AK2 AKAP13 AKAP17A AKAP8 AKIP1 AKIRIN2 AKNA AKTIP ALDH9A1 ALG11 ALG2 ALG9 ALKBH7 ALKBH8 AMBRA1 AMFR AMOTL2 ANAPC10 ANAPC13 ANG ANKHD1 ANKHD1-EIF4EBP3 ANKMY2 ANKRD11 ANKRD28 ANKRD40 ANKRD42 ANO6 ANXA1 ANXA2R ANXA7 AP1AR AP2A2 AP2S1 AP3D1 AP3M2 AP3S2 AP4M1 AP4S1 AP5S1 AP5Z1 APBB2 APBB3 APC APEX1 APH1A APLF APOM APOOL APPL2 ARAF ARCN1 AREG ARF1 ARF4 ARFGAP1 ARFGAP2 ARFGAP3 ARFGEF1 ARFIP2 ARFRP1 ARGLU1 ARHGAP10 ARHGAP12 ARHGAP28 ARHGAP29 ARHGAP32 ARHGAP39 ARHGAP5 ARHGEF11 ARHGEF18 ARHGEF19 ARHGEF3 ARID1B ARID3A ARID4A ARIH2 ARK2C ARK2N ARL1 ARL14EP ARL16 ARL17B ARL4D ARL5B ARL6IP6 ARL8A ARL8B ARMC5 ARPC5L ASAH2B ASCC1 ASF1A ASH2L ASMTL ASPH ATAD1 ATAD2B ATAD3A ATF1 ATF6 ATG101 ATG13 ATG3 ATG4B ATOSA ATOSB ATP11C ATP2B1 ATP8B2 ATP8B4 ATP9B ATPAF2 ATXN1 ATXN1L ATXN2L AUNIP AVL9 AVPI1 AXIN1 BACC1 BACH1 BAIAP2L1 BAIAP2L2 BAK1 BARD1 BBX BCAR3 BCL10 BCL2L1 BCL7B BECN1 BET1L BFAR BHLHE40 BICD1 BLOC1S3 BLOC1S6 BLTP3A BMAL1 BNC2 BNIP1 BNIP2 BOLA2 BORA BORCS6 BRAP BRCA2 BRD2 BRD3OS BRD4 BRD9 BRF1 BRIP1 BRMS1 BRPF1 BRPF3 BTAF1 BTBD1 BTBD7 BTF3L4 BTG1 BTN2A2 C10orf88 C12orf43 C17orf75 C19orf25 C1orf198 C1orf226 C1orf35 C2CD2L C4orf33 C4orf46 C5orf22 C8orf33 C8orf82 C9orf85 CACUL1 CALCB CALHM2 CALU CAPN7 CAPS2 CARD14 CARHSP1 CARS1 CASP10 CASP3 CASP4 CASP9 CAVIN3 CBLB CBLL1 CBR3 CBR4 CBS CBX4 CBX8 CC2D1A CC2D1B CCDC112 CCDC169 CCDC171 CCDC174 CCDC18 CCDC186 CCDC28A CCDC59 CCDC6 CCDC9 CCDC91 CCDC97 CCNB1IP1 CCNB2 CCNG2 CCNP CCNYL1 CCSER2 CCZ1B CD276 CD47 CDC14A CDC23 CDC25C CDC27 CDC37L1 CDC42BPA CDC42EP1 CDC42EP2 CDC45 CDC50A CDC6 CDC73 CDH15 CDK12 CDK2AP2 CDK4 CDK7 CDK8 CDK9 CDKAL1 CDKN2B CDKN3 CDNF CDR2 CDR2L CDRT4 CDYL CDYL2 CENPA CENPC CENPM CEP120 CEP164 CEP350 CEP63 CEP70 CEP85L CEP95 CES2 CES3 CFL2 CFLAR CGGBP1 CGRRF1 CHAC1 CHD2 CHD6 CHIC2 CHMP4C CHMP6 CHPF CHRAC1 CHRNA9 CHURC1-FNTB CIMAP1B CINP CIRBP CISD2 CISH CIT CITED4 CLASP1 CLASRP CLBA1 CLCF1 CLCN7 CLIC4 CLINT1 CLSTN3 CMC1 CMKLR2 CNBP CNKSR1 CNKSR3 CNNM2 CNOT10 CNOT2 CNOT3 CNPPD1 CNTF CNTLN COG3 COL1A1 COL4A3 COMMD10 COP1 COPB1 COPB2 COPG1 COPG2 COPS5 COQ10B COQ2 COQ4 COQ8B COQ9 CORO1B CORO2A COX10 COX11 COX18 COX19 COX20 CPEB3 CPSF4 CPSF6 CREB3 CREBBP CRLS1 CRTC2 CRTC3 CRY1 CSF2RA CSNK1A1 CSNK1G3 CT83 CTBP2 CTDSP1 CTDSPL2 CTH CTIF CTNNBIP1 CTSD CTU2 CWC22 CXorf38 CYB5D2 CYLD CYP20A1 CYP26B1 CYREN DAP DAPP1 DAW1 DCAF11 DCAF12 DCAF4 DCAF4L2 DCAF8 DCLRE1C DCST1 DCTD DCTN2 DCTN4 DCUN1D2 DDB2 DDIT3 DDIT4 DDX21 DDX46 DDX50 DDX59 DDX60L DELE1 DENND5B DERL2 DGCR6 DGCR8 DGKE DHRSX DHTKD1 DHX29 DHX32 DHX36 DHX58 DKC1 DLG3 DLK2 DLX3 DMD DMXL1 DNAAF2 DNAJB12 DNAJB5 DNAJB9 DNAJC12 DNAJC14 DNAJC17 DNAJC21 DNAJC25 DNAJC3 DNAJC9 DNASE1L1 DNLZ DNM2 DNMT3B DNTTIP1 DOK1 DOLPP1 DOP1A DORIP1 DPF2 DPM1 DPP8 DRAM1 DRC4 DRC8 DSTN DTNB DTNBP1 DTX3L DUS3L DUS4L DUSP11 DUSP12 DUSP16 DUSP28 DUSP6 DUSP7 DUT DYNC1LI1 DYRK1A DYRK1B DZIP1L DZIP3 E2F6 EAF1 EAF2 EAPP EBAG9 ECD ECHDC1 ECM2 EDEM1 EEF1AKMT3 EEF2K EFNA4 EGLN2 EHD1 EIF2AK3 EIF2S2 EIF4EBP1 EIF4H EIF5 EIPR1 ELK1 ELL ELMOD2 EMC10 EML4 ENAH ENDOG ENOX1 ENTPD7 ENTREP1 EOLA1 EOLA2 EP300 EP400 EPAS1 EPB41L2 EPC2 EPGN ERBIN ERCC1 ERCC6L2 ERCC8 ERFE ERI1 ERLEC1 ERN1 ERP29 ERRFI1 ERVK3-1 ESCO1 ETAA1 ETS2 ETV2 ETV5 ETV6 EVC EVI5L EVL EWSR1 EXOC5 EXOSC8 EZH2 FADD FAM107B FAM13B FAM151B FAM167A FAM168A FAM168B FAM174A FAM187A FAM222A FAM241A FAM24B FAM3C FAM76B FAM86B2 FAR1 FARSA FBRS FBXL3 FBXL6 FBXO11 FBXO28 FBXO4 FBXO42 FBXO43 FBXW4 FBXW5 FCHSD2 FDX1 FEM1B FEM1C FERRY3 FGD3 FGFR2 FHIP1A FHIP1B FHIP2A FHL2 FHL3 FICD FKBP14 FKBP15 FLYWCH1 FMC1-LUC7L2 FNBP1 FNBP4 FNDC3A FNDC3B FOXJ2 FOXJ3 FOXO3 FOXP1 FRMD4B FRS2 FTSJ1 FUS FXN FXYD3 FZD6 G3BP2 GABARAPL1 GABPB1 GADD45A GADD45B GALR2 GATAD1 GATAD2B GBE1 GBF1 GCC1 GCFC2 GCH1 GCLC GDAP2 GFOD1 GFPT1 GIN1 GLB1L GLE1 GLIS2 GLOD4 GLRX GLRX2 GLT8D1 GLYCTK GMFB GMPPB GNAI3 GNG11 GNPNAT1 GOLGA1 GOLGA2 GOLGA3 GOLGA5 GOLGB1 GOLPH3 GORAB GORASP2 GOSR2 GOT1 GPATCH11 GPATCH2 GPATCH8 GPCPD1 GPHRA GPI GPR158 GPR160 GPR37 GPR39 GPR75-ASB3 GPRC5A GPT2 GPX1 GRAMD1A GRB10 GRHL1 GRPEL2 GSK3B GTF2H3 GTF2IRD1 GTPBP1 GTPBP10 GTPBP2 GTPBP8 GUK1 GZF1 H1-0 H1-10 H2AC11 H2AC13 H2AC20 H2AC25 H2AC6 H2AX H2BC15 H3C14 H3C15 H3C4 H4C1 H4C16 H4C2 HAPSTR1 HARBI1 HASPIN HAUS6 HDDC2 HDLBP HEATR5A HEATR6 HECTD1 HEG1 HERC1 HERC2 HERPUD1 HERPUD2 HESX1 HEY2 HGS HIF1A HINT3 HIRIP3 HLA-E HMBS HMG20B HMGXB4 HNRNPLL HNRNPUL1 HOOK1 HOOK3 HOXA9 HOXB7 HSBP1L1 HSCB HSD11B1L HSD17B12 HSD17B7 HSF1 HSF2 HSPA13 HSPA5 HYCC2 HYI IBA57 IBTK ICAM1 IDE IDH2 IDNK IER3IP1 IFI16 IFIT2 IFIT3 IFT46 IFT74 IKBIP IKZF5 IL15 IL15RA IL17RC IL1RAP IL6ST IMPACT ING2 ING3 INHA INTS11 IPO4 IQGAP1 IRF1 IRS1 IRX3 ISCA2 ISL2 ISY1-RAB43 ITCH ITPKC ITPR1 JADE3 JAG1 JARID2 JMJD1C JOSD1 JUP KANSL1 KANSL2 KANSL3 KAT5 KAT7 KATNA1 KATNB1 KBTBD2 KCNK1 KCTD15 KCTD5 KCTD9 KDELR2 KDELR3 KDM2A KDM2B KDM3A KDM4B KDM4D KDM5A KDM6A KIAA1586 KIDINS220 KIF16B KIF2C KIFC3 KIZ KLF11 KLF4 KLF5 KLF9 KLHDC2 KLHDC4 KLHL22 KLRG1 KMT2C KMT5A KPNA1 KPNA4 KPNA5 KRABD3 KRABD4 KRABD5 KRR1 KRT10 KRT222 KRT34 KRT7 KTI12 LAMTOR1 LANCL2 LARP1B LASP1 LCA5L LCLAT1 LCOR LDHD LENG1 LETM2 LIFR LIMK2 LIN54 LIN7B LIN7C LIPT2 LNP1 LNX2 LOX LPXN LRATD2 LRCH4 LRR1 LRRC1 LRRC37A2 LRRC37B LRRC59 LRRC61 LRRFIP1 LRRFIP2 LSM10 LYN LYPLA1 LYPLAL1 LYRM9 LYSMD3 MAB21L3 MAD2L2 MAF1 MAFG MAGEA12 MAGEF1 MAGI1 MAGOHB MAML1 MAN1A2 MAN2B2 MANBAL MANF MAP1LC3B MAP2K1 MAP2K2 MAP2K4 MAP2K6 MAP3K1 MAP3K11 MAP3K2 MAP3K20 MAP3K8 MAP3K9 MAP4K3 MAP7 MAP7D1 MAPK14 MAPK6 MAPK7 MAPKAPK5 MARK3 MAX MBD1 MBD4 MBD5 MBD6 MBIP MBLAC1 MBLAC2 MBNL2 MBP MCEE MCFD2 MCIDAS MCMBP MCPH1 MCRIP1 MCUR1 MDP1 MECR MED10 MED13L MED19 MED22 MED27 MED8 MEF2A MEF2D MEIS2 MESD METTL14 METTL17 METTL22 METTL2B METTL6 MEX3C MFF MFHAS1 MFSD12 MFSD2A MGAT1 MGAT2 MIA3 MICALL1 MIDEAS MIDN MIEF1 MIEN1 MIER1 MIIP MIOS MKRN1 MKRN2 MKX MLLT1 MLLT10 MLLT3 MLST8 MMACHC MNAT1 MOCOS MON1B MOSPD3 MPHOSPH8 MPPE1 MPV17L2 MPZL1 MRPL2 MRPL21 MRPL40 MRPL55 MRPL58 MRPS10 MRPS11 MRPS18A MSANTD4 MSI2 MSRB3 MST1 MSTO1 MTF1 MTFR1 MTHFD1L MTHFD2 MTMR10 MTMR14 MTMR4 MTMR6 MTNAP1 MTO1 MTR MTRF1L MTRFR MTX1 MTX2 MTX3 MVD MXD4 MYC MYDGF MYG1 MYO10 MYO1E N4BP1 N4BP2 NAA35 NAA38 NAA50 NAGLU NAPG NBAS NBN NCAM2 NCAPH2 NCBP2 NCBP2AS2 NCBP3 NCEH1 NCKAP5L NCOA2 NCOA7 NCOR2 NDEL1 NDOR1 NDUFA13 NDUFS1 NEDD4L NEDD9 NEK3 NEK8 NEK9 NEURL2 NFAT5 NFATC2IP NFE2L1 NFE2L2 NFIB NFIL3 NFKBIB NFKBIL1 NFX1 NFXL1 NFYC NKAPD1 NME6 NMI NMRAL1 NNMT NOCT NOL7 NOTCH2NLA NPC1 NPIPB15 NR3C1 NRBF2 NRIP1 NRL NSD2 NSD3 NSDHL NSMCE3 NSRP1 NSUN4 NT5C NT5C2 NT5C3A NT5DC1 NUAK1 NUDCD2 NUDT16L1 NUDT3 NUMA1 NUMB NUMBL NUP54 NUPR1 NUS1 NXT1 OARD1 ODF2L OGA OGFOD1 OGFOD2 OGFRL1 OIP5 OPLAH OPN1SW OR2A7 ORC5 OSBP OSBPL2 OSBPL6 OSBPL9 OSGIN1 OTUD5 OTUD7B OVCA2 OXLD1 OXR1 P3H1 P4HB PABIR1 PACSIN2 PAFAH1B1 PAK1 PALB2 PANK1 PANK2 PAPSS2 PAQR3 PARD3 PARN PAWR PAX6 PCBD2 PCBP4 PCGF3 PCGF5 PCGF6 PCM1 PCSK1 PCYT1A PDE1A PDE3A PDE4D PDE7B PDF PDIA5 PDIK1L PDK1 PDP1 PDPK1 PDPR PEAR1 PEDS1 PER1 PEX11G PEX13 PEX26 PEX3 PGBD1 PGM3 PGRMC2 PHETA2 PHF11 PHF12 PHF20L1 PHF3 PHLDA1 PHLDB3 PHYHIP PI4K2A PI4K2B PIAS3 PIBF1 PICALM PIGA PIH1D1 PIK3C2A PIK3R3 PIM1 PIM2 PIP4K2C PIP4P1 PITPNA PITX1 PJA2 PLA2G15 PLAC1 PLCXD1 PLCXD2 PLEKHA5 PLEKHA6 PLEKHM1 PLEKHM2 PLEKHM3 PLK3 PLPP5 PLPP6 PLTP PLXNB3 PMAIP1 PMM1 PNKP PNPLA2 PNPLA8 POC5 POGLUT3 POLR2M POLR3C POLR3D POLR3F POP7 POTEF PPAN PPCDC PPFIA1 PPFIBP1 PPIL3 PPIP5K1 PPIP5K2 PPM1A PPM1B PPM1K PPP1R10 PPP1R15A PPP1R3C PPP2CA PPP2R3C PPP2R5E PPP3CA PPP3CC PPP3R1 PRDM15 PREB PRKAB1 PRKAG2 PRKAR2A PRKCE PRKCZ PRKRA PRKRIP1 PRMT1 PROSER1 PROSER2 PRPS2 PRR22 PRR3 PRRC1 PRTG PRX PSD3 PSIP1 PSMA2 PSMD9 PSMF1 PSMG1 PSPC1 PSPH PTCD1 PTCD2 PTCH1 PTER PTP4A1 PTP4A2 PTP4A3 PTPA PTPMT1 PTPN1 PTPN21 PTPN23 PTPN9 PTRH2 PTRHD1 PTTG1IP PURB PYGB PYGO2 PYM1 PYURF RAB11B RAB11FIP5 RAB1A RAB21 RAB24 RAB27A RAB2A RAB33B RAB5A RAB9A RABGAP1L RABGEF1 RAD21 RAD51D RAD54B RAD9A RAE1 RALGAPA1 RANBP6 RANBP9 RAP1B RAP2C RAPH1 RASIP1 RASSF1 RBAK-RBAKDN RBFA RBL1 RBM10 RBM14 RBM18 RBM4 RBM43 RBM7 RBM8A RBMX2 RCBTB1 RCBTB2 RDH11 RDH14 REEP4 REEP6 RELA RERE RETREG1 REX1BD REXO1 RFC1 RFFL RFXANK RGMB RGP1 RHBDD2 RHEB RHOBTB3 RHOF RHOQ RHPN2 RICTOR RIGI RILP RIMOC1 RIN2 RING1 RIOK3 RIPK2 RLIM RMP64 RNASE4 RNASEH1 RND3 RNF113A RNF115 RNF122 RNF125 RNF126 RNF13 RNF138 RNF144B RNF166 RNF19A RNF2 RNF20 RNF208 RNF214 RNF217 RNF25 RNF41 RNF7 RNFT1 ROR1 ROR2 RORC RP9 RPF1 RPF2 RPP40 RPS2 RPS6KB1 RPS6KC1 RPS6KL1 RRAGB RRAS2 RRBP1 RRH RSL24D1 RTEL1 RTN4 RUNX1 RUNX3 RUSC2 RWDD2A RYBP RYR2 SACK1A SAMD4A SAP30BP SAR1A SARAF SARM1 SARS2 SASH1 SCAF4 SCFD1 SCG2 SCLT1 SCNM1 SCNN1A SCRN2 SCYL1 SCYL2 SDAD1 SDCCAG8 SDE2 SDF2L1 SDHAF3 SDR16C5 SEC13 SEC14L2 SEC16A SEC22B SEC22C SEC23B SEC24A SEC24D SEC31A SEC61A1 SEH1L SEL1L SELENOH SELENOK SELENOO SELENOS SENP6 SEPHS1 SEPHS2 SEPSECS SERINC1 SERP1 SERPINB1 SERTAD3 SESN2 SETBP1 SETD3 SETD5 SETX SFXN2 SFXN5 SGF29 SGK3 SGMS1 SGMS2 SGPL1 SGPP1 SGSH SGTB SH2B3 SH2D2A SH2D3A SH2D4A SH2D6 SH3BP1 SH3BP2 SH3BP4 SH3BP5L SH3KBP1 SH3RF3 SH3TC1 SHB SHISA5 SHKBP1 SHOC2 SIAH1 SIAH2 SIK1 SIK3 SIKE1 SIN3B SINHCAF SIPA1L1 SIPA1L2 SIRAL1 SIRAL2 SIRT3 SIX2 SLC10A7 SLC12A5 SLC16A4 SLC16A5 SLC1A4 SLC1A5 SLC25A14 SLC25A25 SLC25A28 SLC25A30 SLC25A38 SLC25A44 SLC25A45 SLC25A46 SLC26A2 SLC27A1 SLC27A3 SLC2A1 SLC30A7 SLC31A1 SLC35F2 SLC35F6 SLC37A3 SLC38A1 SLC38A10 SLC38A2 SLC39A14 SLC39A7 SLC41A3 SLC45A4 SLC66A1 SLC7A1 SLC7A11 SLC9A1 SLC9A8 SLFN5 SLK SLU7 SLX9 SMAD1 SMAD2 SMAD4 SMAD5 SMAGP SMAP1 SMARCA2 SMC6 SMG5 SMG7 SMG9 SMIM13 SMN1 SMPDL3A SMYD2 SNAP29 SNAP47 SNAPC1 SNORC SNRK SNRNP35 SNRNP48 SNTB1 SNX11 SNX30 SNX5 SNX9 SOCS2 SORBS2 SOWAHC SP100 SP3 SPATA2 SPCS3 SPECC1L SPICE1 SPIN3 SPINK13 SPIRE1 SPRED1 SPRYD7 SPSB1 SPTY2D1 SRBD1 SREK1 SRGAP1 SRP19 SRP68 SRP72 SRPK2 SSH1 SSH2 SSR3 SSX2 STAC3 STAG1 STARD3 STARD4 STARD5 STC2 STIL STING1 STK24 STK25 STK40 STOX2 STRA6 STRN STX11 STX17 STX18 STX1B STX5 SUCO SUGP1 SUMO1 SUPT20H SUPT7L SUPV3L1 SVBP SYBU SYNE1 SYNGR3 SYNJ2 SYS1 SYVN1 SZT2 TAB2 TACO1 TADA1 TADA2B TAF9B TANC1 TANC2 TAOK1 TAOK3 TARDBP TATDN2 TATDN3 TAX1BP1 TBC1D15 TBC1D20 TBC1D30 TBC1D31 TBC1D8 TBL2 TBP TCAIM TCEA2 TCEAL4 TCEANC TCF7L2 TCHP TCTA TDRD3 TEAD1 TECPR1 TEKTIP1 TENM3 TENT2 TERF2IP TES TFAP2C TFDP2 TFG TFPT TGDS THAP2 THAP4 THAP5 THAP9 THBS1 THOC5 TIMM17A TIMM29 TIMM44 TIMM50 TIPRL TIRAP TJAP1 TJP1 TJP2 TKFC TLR6 TLX3 TMA16 TMCC1 TMCO4 TMED5 TMED7 TMED7-TICAM2 TMED9 TMEM129 TMEM161B TMEM167B TMEM170A TMEM18 TMEM184A TMEM184B TMEM185A TMEM198 TMEM214 TMEM220 TMEM222 TMEM243 TMEM267 TMEM268 TMEM37 TMEM39A TMEM41B TMEM43 TMEM50B TMEM53 TMEM62 TMEM87B TMEM9 TMF1 TMLHE TMX4 TNFAIP2 TNFRSF10B TNFRSF6B TNFSF12-TNFSF13 TNFSF13 TNKS2 TNPO1 TNRC6B TOMM20 TOR2A TOX4 TP53BP2 TRA2A TRA2B TRAPPC13 TRAPPC6B TREX1 TRIB3 TRIM11 TRIM16 TRIM2 TRIM24 TRIM25 TRIM26 TRIM27 TRIM35 TRIM39-RPP21 TRIM4 TRIM5 TRIM56 TRIM65 TRIM68 TRIQK TRIT1 TRPC4AP TSEN15 TSKU TSLIG1 TSLIG2 TSPAN17 TSPYL2 TSSC4 TSSK6 TSTD2 TTC32 TTC6 TUBB3 TUBE1 TUFT1 TULP3 TUT4 TVP23C TXLNA TXN2 TXNDC11 TXNDC15 TXNDC5 TXNDC9 TXNIP TXNL4B TXNRD3 TYW5 UAP1 UBA2 UBA5 UBALD2 UBAP1 UBE2E1 UBE2E2 UBE2J1 UBE2K UBE2O UBE2R2 UBE3A UBIAD1 UBLCP1 UBXN11 UBXN6 UEVLD UFD1 UFL1 UFM1 UFSP2 UGDH ULBP3 UNC119 UNC119B UNC50 UNK UNKL UPF3A UPP1 URGCP USE1 USO1 USP1 USP15 USP16 USP18 USP25 USP3 USP32 USP36 USP37 USP38 USP40 USP43 USP47 USP6NL USP8 UTP18 UTRN UVRAG VAC14 VAMP2 VAMP4 VAMP7 VASP VAV1 VCF1 VCP VDAC2 VGLL4 VMAC VPS26A VPS28 VPS37A VPS37B VPS37C VPS39 VPS4A VPS53 VPS9D1 VRK2 VTI1A WAC WASF2 WASL WBP1L WDFY2 WDPCP WDR24 WDR25 WDR45B WDR73 WDR74 WDR91 WFS1 WHAMM WHR1 WIPI1 WNK1 WRN WTAP WWP2 XBP1 XK XPA XPC YAE1 YAP1 YDJC YEATS4 YES1 YIPF1 YIPF2 YIPF6 YJU2 YJU2B YKT6 YME1L1 YTHDF1 YY1AP1 ZBED3 ZBTB10 ZBTB38 ZBTB41 ZBTB49 ZBTB8A ZC2HC1A ZC3H12C ZC3H7A ZCCHC24 ZCCHC4 ZCCHC7 ZCCHC8 ZDHHC17 ZEB1 ZFAND2A ZFAND2B ZFAND3 ZFAND5 ZFP1 ZFP64 ZFP91 ZFPL1 ZFR ZFX ZIC2 ZKSCAN2 ZKSCAN8 ZMYM5 ZNF140 ZNF148 ZNF155 ZNF16 ZNF165 ZNF19 ZNF197 ZNF211 ZNF215 ZNF217 ZNF224 ZNF227 ZNF235 ZNF251 ZNF26 ZNF263 ZNF264 ZNF275 ZNF276 ZNF280C ZNF280D ZNF286A ZNF3 ZNF300 ZNF302 ZNF304 ZNF319 ZNF324 ZNF329 ZNF367 ZNF383 ZNF408 ZNF414 ZNF416 ZNF425 ZNF426 ZNF432 ZNF443 ZNF445 ZNF446 ZNF468 ZNF48 ZNF487 ZNF500 ZNF510 ZNF517 ZNF518A ZNF521 ZNF526 ZNF529 ZNF530 ZNF543 ZNF552 ZNF555 ZNF558 ZNF561 ZNF564 ZNF565 ZNF567 ZNF576 ZNF584 ZNF592 ZNF598 ZNF599 ZNF614 ZNF621 ZNF622 ZNF624 ZNF629 ZNF639 ZNF674 ZNF687 ZNF689 ZNF710 ZNF740 ZNF746 ZNF75A ZNF76 ZNF77 ZNF777 ZNF780A ZNF787 ZNF789 ZNF79 ZNF791 ZNF792 ZNF799 ZNF816 ZNF837 ZNF839 ZNF841 ZNF875 ZRSR2 ZSCAN16 ZSCAN21 ZSCAN25 ZSCAN31 ZW10 ZYG11B ZZEF1
Column: 41467_2026_70679_MOESM4_ESM.xlsx-Figure_S2B-Gene_name

Genes (1953): AARS2 ABCA2 ABCB10 ABCB7 ABCB8 ABCC2 ABCC5 ABCD3 ABHD15 ABHD3 ABHD6 ABR ACAD8 ACADM ACAT1 ACIN1 ACKR3 ACOT13 ACTB ACTG1 ACTR2 ACTR5 ACTRT3 ACVR2B ACYP1 ADA ADAM15 ADAT3 ADCY3 ADCY6 ADCY9 ADGRA3 ADGRB2 ADGRL1 ADIPOR1 ADORA1 ADSS2 AFMID AGAP5 AGL AGPAT1 AGPAT3 AGPAT5 AHCYL2 AHDC1 AHI1 AHSA1 AIG1 AIP AK9 AKAP1 AKAP10 AKAP11 AKT1 AKT3 ALDH1B1 ALDH3A2 ALDH5A1 ALG10 ALG3 ALG6 ALG8 ALKBH1 ALKBH4 ALMS1 ALS2CL AMD1 AMER1 ANAPC4 ANKDD1A ANKEF1 ANKH ANKIB1 ANKRD12 ANKRD13B ANKRD27 ANKRD39 ANKRD46 ANLN ANP32A ANTKMT AP1G2 AP1M2 AP1S1 AP2B1 AP3S1 APC2 APMAP APOBEC3C APOL6 APOO ARAP3 ARB2A AREL1 ARHGAP18 ARHGAP4 ARHGEF16 ARHGEF40 ARL3 ARL6IP5 ARMC1 ARMC10 ARNT ARPC1A ARPC3 ARPC5 ARSA ARSB ARVCF ASH1L ASRGL1 ATG10 ATG16L1 ATG7 ATIC ATMIN ATP10D ATP13A3 ATP1A1 ATP1B3 ATP2A1 ATP2C1 ATP5F1E ATP5MC1 ATP5MC3 ATP5MF ATP5MJ ATP5MK ATP5PB ATP5PD ATP5PO ATP6AP2 ATP6V0A1 ATP6V0B ATP6V0E1 ATP6V1A ATP6V1C1 ATP6V1D ATPSCKMT ATR ATXN7L3 ATXN7L3B AUP1 AVEN AXL B3GAT3 B3GLCT B3GNT2 B4GALNT4 B4GALT3 B4GALT5 B4GALT6 BAG2 BAMBI BANP BAZ1A BBIP1 BCAM BCAP29 BCAP31 BCCIP BCHE BCKDK BCL2L12 BCL9 BCORL1 BDP1 BEX4 BICD2 BICDL1 BLM BLOC1S1 BLTP2 BMF BMI1 BMP2 BMP4 BMP6 BOK BPGM BRCA1 BRD3 BRD7 BRINP3 BRMS1L BRWD3 BST2 BTD BTF3 BTG2 BTRC BUB1B BZW1 C12orf60 C14orf119 C17orf58 C18orf54 C19orf12 C19orf53 C1GALT1C1 C1orf174 C1orf216 C21orf58 C2CD2 C2orf69 C2orf92 C4A C5orf15 C6orf62 C9orf78 CACNA2D3 CACTIN CACYBP CAD CALM1 CALM3 CALML4 CAMKK1 CAMKMT CAND1 CAPN10 CAPNS1 CARD16 CASP6 CATSPER3 CAV1 CAV2 CBFA2T3 CBR1 CBX2 CBX5 CBX6 CCDC150 CCDC159 CCDC180 CCDC25 CCDC77 CCDC85B CCL2 CCM2 CCN1 CCN2 CCNE1 CCNF CCNL2 CCP110 CCT4 CCT6A CCT8 CD24 CD2BP2 CD58 CD81 CDAN1 CDC26 CDC37 CDC42BPB CDH24 CDIP1 CDIPT CDK1 CDK2AP1 CDKL3 CDKN1B CEBPA CELSR1 CELSR2 CENPB CENPK CENPW CEP104 CEP162 CEP170B CEP43 CEP57L1 CEP68 CEP85 CEP97 CEPT1 CERK CERS1 CERS2 CETN3 CFAP57 CFDP1 CFL1 CGA CGN CHCHD3 CHCHD4 CHCHD6 CHD3 CHD4 CHEK2 CHMP3 CHMP5 CHORDC1 CHPT1 CHRNA10 CHRND CIAO1 CIAO2A CISD1 CKMT1B CKS2 CLCC1 CLCN2 CLDN15 CLK2 CLNS1A CLPB CMBL CMTR2 CNEP1R1 CNOT9 CNPY2 COA3 COA4 COG4 COL27A1 COL4A5 COL8A1 COLGALT1 COPS7B COPS9 COQ3 CORO1C COX16 COX4I1 COX6C CPAP CPD CPM CPNE1 CPNE7 CPOX CPS1 CPT1A CRABP2 CRAMP1 CREB1 CREG2 CRIP2 CRIPT CRK CRLF3 CROCC CRYZ CS CSAD CSAG1 CSF1R CSNK2B CSPG5 CSTF2T CTC1 CTNND1 CTPS2 CTU1 CUZD1 CXCR4 CXXC5 CYB561A3 CYB5R5 CYP1A1 DAD1 DARS2 DBF4B DBNDD1 DBT DCAF1 DCAKD DCBLD1 DCBLD2 DCK DCUN1D1 DCXR DDA1 DDIAS DDX17 DDX23 DDX24 DDX31 DDX41 DDX47 DDX5 DDX55 DEDD2 DEGS1 DEMA1 DENND11 DENND3 DENND4B DENND5A DEPDC1B DEPDC5 DEPDC7 DFFB DGAT1 DGAT2 DGCR2 DHFR2 DHRS13 DHX34 DHX8 DICER1 DIP2A DIPK1A DIRAS1 DIS3L2 DIXDC1 DLG1 DNA2 DNAAF10 DNAAF19 DNAH5 DNAJA1 DNAJB1 DNAJB2 DNAJB4 DNAJC13 DNAJC8 DOCK9 DOLK DOT1L DPF1 DPH5 DPP7 DPY19L1 DPY30 DROSHA DSC2 DSCC1 DSEL DSG2 DSN1 DTD1 DUS2 DUSP1 DUSP18 DUSP19 DUSP3 DUSP8 DYNC1I2 DYNC1LI2 DYNLL1 E2F8 EBLN2 ECI2 ECT2 EDN1 EED EEF1B2 EEIG2 EFCAB14 EFHD2 EFNA2 EGR1 EHMT1 EIF1AD EIF2AK1 EIF2AK4 EIF2B1 EIF2S3 EIF3B EIF3E EIF3I EIF4A2 EIF4B EIF4E2 EIF4EBP2 EIF4ENIF1 EIF5A2 ELF3 ELFN2 ELL3 ELMOD3 ELOVL1 ELOVL6 ELP1 EMC7 EME1 ENDOD1 ENGASE ENTPD1 ENTREP3 EPB41L4B EPDR1 EPG5 EPPK1 ERAL1 ERAP2 ERBB2 ERC1 ERCC3 ERCC4 ERGIC1 ERGIC3 ERH ERLIN1 ERLIN2 ERMP1 ESAM ESCO2 ESD ESF1 ESRP2 ESYT3 ETFDH ETNPPL EXD2 EXOC2 EXOC8 EXOSC6 EXOSC7 EXOSC9 EXTL2 EXTL3 EYA3 F11R FA2H FAABTP FAAP24 FAHD2A FAM111B FAM114A1 FAM120A FAM120B FAM120C FAM161A FAM227A FAM234B FAM32A FAM47E-STBD1 FAM50A FAM78A FAM81A FAN1 FANCD2 FANCL FANCM FARSB FAS FASTKD1 FASTKD5 FBH1 FBXL2 FBXL20 FBXL5 FBXO33 FBXO44 FBXO45 FBXO9 FCHO2 FCSK FDXACB1 FEN1 FGF11 FGFR1 FGFR1OP2 FGFR4 FHOD1 FIGN FIGNL1 FIP1L1 FIRRM FKBP10 FKBP4 FLVCR1 FLVCR2 FMNL1 FMNL3 FNIP2 FNTB FOCAD FOS FOSB FOXL2NB FOXRED2 FSBP FSTL3 FTSJ3 FUBP1 FUCA1 FUCA2 FUT8 FXR1 G2E3 GABARAP GABARAPL2 GABPB2 GABRE GAGE1 GAGE12J GALNT1 GALNT11 GALNT6 GALNT7 GAS1 GATC GATD1 GBA2 GCA GCNA GDF11 GDI1 GDPD5 GDPGP1 GEMIN2 GEMIN6 GEMIN7 GEMIN8 GET1 GFM2 GGA2 GGCX GGH GIGYF1 GINS1 GLA GLI1 GLO1 GLS GLTP GLUL GLYR1 GM2A GMCL1 GMNN GNAO1 GNAS GNB1L GNB4 GNPAT GNPDA1 GNPTAB GPBP1 GPBP1L1 GPC1 GPD1L GPD2 GPR153 GPR157 GPR161 GPR176 GPR75 GRINA GSE1 GSPT1 GSR GSTCD GSTO1 GSTT2B GTF2A1 GTF2E1 GTF2H2 GTF2I GTF3C2 GTF3C3 GUCD1 GXYLT1 GXYLT2 H3-3A H3C12 HACD3 HADH HBS1L HCFC2 HDAC1 HDAC2 HDGF HECTD2 HECTD3 HECTD4 HELLS HELQ HEMK2 HERC4 HES2 HIBCH HIF1AN HIKESHI HINT1 HIP1 HIVEP3 HMGXB3 HNRNPA0 HNRNPA1 HNRNPA2B1 HNRNPF HNRNPH1 HNRNPH3 HPCAL1 HPRT1 HPSE HRAS HS6ST1 HSBP1 HSD11B2 HSP90AA1 HSP90AB1 HSPA1B HSPA1L HSPA2 HSPA4L HSPA8 HSPB8 HSPD1 HSPE1 HSPG2 HSPH1 HTATIP2 HTR1D HTRA2 HYAL2 HYKK HYPK ICAM3 ICE2 ICOSLG IER2 IER5L IFI30 IFITM2 IFNGR2 IFT22 IFT27 IFT38 IGF2BP3 IGFBP7 IGIP IGSF3 IGSF8 IGSF9 IKBKE IL10RB IL17RB IL6R ILK IMMP1L IMP4 IMPDH2 INCENP INIP INPP5A INPP5F INTS3 INTS8 IPMK IPO13 IPO5 IPO8 IRF2BPL IRF3 ISG20L2 ISM1 ISOC1 ITFG1 ITGA6 ITGAE ITGAV ITGB1 ITM2C ITPRIPL2 IVNS1ABP JPT1 JUN JUNB JUND KANK1 KATNAL1 KATNAL2 KATNBL1 KBTBD4 KBTBD6 KBTBD7 KCNIP3 KCTD10 KCTD12 KCTD2 KCTD21 KCTD3 KDM3B KHDC4 KHK KIAA0232 KIAA2013 KIF11 KIF1C KIF3C KIFAP3 KIFC1 KIFC2 KLF17 KLHL12 KLHL20 KPNA2 KREMEN2 KTN1 KYAT1 L2HGDH L3MBTL2 LACTB LAMA3 LAMA5 LAMB1 LAMC1 LAMC3 LAMTOR3 LAMTOR5 LANCL1 LARGE2 LARS1 LBR LCMT2 LDAH LDB1 LEMD3 LEO1 LFNG LGALS1 LGALS8 LHX2 LIPT1 LLGL2 LMAN2L LMNB1 LMTK1 LMTK3 LONRF1 LPCAT1 LPCAT4 LPGAT1 LPIN3 LRFN1 LRFN3 LRFN4 LRP1B LRP3 LRP5 LRP6 LRRC14 LRRC26 LRRC32 LRRC8A LRRN2 LRTOMT LSM11 LSM14B LSM2 LSM3 LSM5 LTA4H LTAP1 LUC7L LY6K LYRM1 LYSMD2 LZIC LZTR1 M6PR MACIR MAN2A2 MANEA MAP1S MAP3K21 MAPK12 MAPK13 MAPK8IP1 MAPKAP1 MAPKBP1 MARCKSL1 MARS2 MAST2 MAST3 MASTL MATK MAZ MBOAT2 MBTD1 MBTPS1 MCAM MCM10 MCM3 MCM4 MDN1 ME2 MEAF6 MECP2 MED14 MED18 MED20 MED21 MED23 MED24 MED31 MED7 MEGF8 MEIS1 MEN1 MEOX1 MEST METAP1D METTL13 METTL3 MEX3A MFAP1 MFAP3 MGA MGAT4B MGAT5 MGST1 MIB1 MICA MICB MICOS10 MICU1 MIEF2 MIMS2 MINK1 MINPP1 MISFA MKNK1 MKRN3 MLH3 MLX MMP15 MMP7 MMS19 MMUT MND1 MON1A MORC2 MORN2 MPDZ MPHOSPH6 MPP2 MPP3 MPV17 MPZL3 MRAS MRC2 MREG MRFAP1L1 MRPL16 MRPL18 MRPL22 MRPL24 MRPL32 MRPL33 MRPL44 MRPL50 MRPL51 MRPS25 MRPS28 MRPS31 MRPS6 MRTFB MSH3 MSH6 MSL1 MST1R MSX1 MT-CO2 MT-CYB MT-ND3 MTBP MTCL1 MTCP1 MTERF1 MTERF3 MTFR1L MTG1 MTRES1 MTRF1 MTURN MXRA7 MYB MYBL1 MYCBP MYL6B MYLK3 MYO5A MYO5C MYOM1 MYPN MYPOP NAA10 NAA16 NAALAD2 NAB1 NADK NAGA NALCN NANP NAP1L4 NAPB NAPEPLD NASP NAT1 NAV1 NAXE NBEAL2 NBPF11 NBPF8 NCAPG2 NCAPH NCBP1 NCKAP1 NDC1 NDRG3 NDUFA1 NDUFA10 NDUFA2 NDUFA3 NDUFA7 NDUFA8 NDUFAF1 NDUFB2 NDUFB3 NDUFB4 NDUFB5 NDUFB9 NDUFS5 NECAB3 NECTIN1 NEDD8 NEFH NEK4 NEMF NEMP1 NENF NES NETO2 NEURL4 NFE2L3 NFKBIA NFS1 NFYA NFYB NHSL3 NIF3L1 NIN NIPAL1 NISCH NKIRAS1 NKRF NLK NLRC5 NOAZFP NOC3L NOL4L NOM1 NOMO3 NOP56 NOTUM NPB NPHP3 NPIPA7 NPIPB11 NPIPB4 NPIPB5 NPIPB8 NPL NPM3 NPR2 NPTN NPTX1 NPTXR NR2F2 NR4A1 NR4A3 NR6A1 NRARP NRBP2 NRM NRP1 NSD1 NSMF NT5DC2 NTHL1 NUCKS1 NUDCD3 NUDT12 NUDT2 NUDT9 NUFIP2 NUP107 NUP153 NUP35 NUP42 NUP62 NUTF2 NXF1 NXPE3 OCIAD1 OCRL OGDH OGG1 OLFM2 OLFML1 OMA1 ONECUT2 OPA3 OPN3 ORC2 ORMDL2 OSBPL1A OSGEPL1 OST4 OSTM1 OTUD6B OTULIN OTULINL OXCT1 OXSM P2RY2 P2RY6 P3H4 P4HTM PABPC1 PABPC4 PAFAH2 PAM PANK4 PAPLN PAQR4 PARD3B PARD6A PARD6B PARD6G PARP4 PARPBP PARS2 PASK PAXBP1 PAXIP1 PAXX PBLD PCBD1 PCBP1 PCCA PCF11 PCID2 PCMT1 PCMTD2 PCNA PCNX4 PCOLCE2 PCSK6 PCYOX1 PCYOX1L PDCD2 PDCD6 PDE3B PDE4A PDHX PDP2 PDS5B PDZD8 PEBP1 PELI3 PER2 PER3 PET100 PEX1 PEX11A PEX6 PFDN4 PFDN6 PGAP1 PGAP2 PGBD2 PGD PGM2 PHAF1 PHC2 PHETA1 PHF13 PHF19 PHF5A PHKA2 PHLDB1 PIAS1 PIEZO1 PIGK PIGM PIGN PIGU PIGV PIK3R2 PIK3R4 PIP4K2A PIP5K1C PKNOX1 PKP4 PLA2G4A PLBD2 PLCB3 PLCG1 PLEKHA1 PLEKHG5 PLGLB1 PLGLB2 PLOD3 PLP2 PLPBP PLPP7 PLS1 PLXND1 PMEPA1 PMF1-BGLAP PMPCA PNISR PNMT PNPLA3 PNPLA4 PNPO PODXL PODXL2 POGLUT2 POLDIP3 POLE2 POLE3 POLH POLQ POLR1D POLR1G POLR2D POLR2F POLR2G POLR2H POLR2K POLR3E POLR3G POMGNT1 POMT1 POMZP3 POP5 PPA1 PPAN-P2RY11 PPARD PPID PPME1 PPP1R11 PPP1R21 PPP2CB PPP2R1B PPP2R2D PPP2R5C PPP2R5D PPP3CB PPP6R2 PRAME PRDX1 PRDX2 PREP PREX1 PRG4 PRICKLE3 PRICKLE4 PRIM2 PRMT2 PROCR PRORP PRP4K PRPF38B PRPF39 PRPF4 PRR19 PRRG1 PRRG4 PRXL2A PSD4 PSENEN PSMA1 PSMA2 PSMB9 PSMD10 PSORS1C1 PTCD3 PTCH2 PTDSS1 PTDSS2 PTGER4 PTGES3 PTGFRN PTMA PTPN11 PTPN18 PTPN3 PTPN6 PTPRS PUM2 PUS3 PVR PWP2 PXMP4 PYROXD1 PYROXD2 QRICH2 QSER1 QTRT1 R3HDM1 RAB11FIP3 RAB26 RAB29 RAB31 RAB42 RABEP1 RABEPK RABGGTA RABL2B RABL3 RAC3 RACGAP1 RAD17 RAD18 RAD52 RAF1 RALGDS RAN RANBP10 RAP1GAP2 RAPGEF6 RAPGEFL1 RARG RASA3 RBBP7 RBIS RBL2 RBM12 RBM12B RBM15 RBM23 RBM45 RBM5 RBMXL1 RBX1 RCC2 RCCD1 RDH10 RECK RECQL4 REEP1 REEP3 REEP5 REPIN1 RETREG2 RETREG3 RFT1 RFWD3 RGPD3 RGPD4 RGPD5 RGS10 RHBDF2 RHBDL1 RHBDL2 RHOA RHOB RHOBTB1 RHOU RHOV RIC8B RIDA RILPL1 RIMS1 RNASET2 RNF103-CHMP3 RNF111 RNF123 RNF167 RNF207 RNF43 RNFT2 RNPEP RPA1 RPA3 RPAP1 RPGRIP1L RPIA RPL17 RPL19 RPL21 RPL23 RPL23A RPL24 RPL36A RPL36A-HNRNPH2 RPL7 RPP25 RPS10 RPS13 RPS24 RPS26 RPS27A RPS29 RPS3A RPS4X RPS5 RPS6KA1 RPS7 RPSA RRP9 RSL1D1 RSRP1 RTKN RTL6 RTL8C RTN4RL1 RTRAF RUFY1 RUFY3 RUMY1 RUMY4 RUSC1 RYK S100A10 S100A4 S100PBP S1PR2 S1PR3 S1PR5 SAA1 SACM1L SAFB SAMD1 SAMD10 SAMHD1 SARNP SAXO2 SAYSD1 SBF1 SBF2 SBNO1 SCARA3 SCARF2 SCFD2 SCLY SCN9A SCO1 SCP2 SCRIB SDC1 SDF2 SEC14L4 SEC24C SEC31B SELENON SELENOW SEMA3F SEMA4D SEMA4F SERAC1 SERF1A SERPINB5 SERPINE1 SERPINF1 SERPINH1 SERPINI1 SF3B3 SF3B6 SFN SGK1 SGO2 SGSM2 SH2B2 SHANK3 SHISA4 SHOX2 SHPRH SIM2 SIX1 SKA3 SKIDA1 SKP1 SKP2 SLC12A7 SLC12A9 SLC16A9 SLC17A5 SLC19A2 SLC20A1 SLC22A23 SLC22A3 SLC25A12 SLC25A21 SLC25A26 SLC25A3 SLC25A53 SLC27A2 SLC27A4 SLC29A1 SLC30A9 SLC31A2 SLC35A1 SLC35B2 SLC35D1 SLC35D2 SLC35F5 SLC35G1 SLC36A1 SLC38A12 SLC38A5 SLC38A6 SLC39A10 SLC39A11 SLC39A6 SLC41A2 SLC47A1 SLC49A3 SLC4A11 SLC5A3 SLC5A6 SLC61A1 SLC68A1 SLC71A2 SLC75A1 SLC8B1 SLC9B2 SLF1 SLIRP SLITRK5 SLX4 SMARCC2 SMARCD3 SMCHD1 SMIM11 SMIM20 SMIM30 SMIM8 SMPD2 SMPDL3B SMU1 SMUG1 SNAP23 SNF8 SNRNP70 SNRPA1 SNRPD1 SNRPE SNRPG SNTB2 SNX10 SNX12 SNX16 SNX27 SNX3 SOAT1 SON SORCS2 SORT1 SOX15 SOX4 SP140L SP6 SP8 SPACA6 SPAG5 SPAG7 SPATC1L SPCS1 SPECC1 SPG21 SPINK6 SPINT2 SPR SPRING1 SPRYD4 SPTLC1 SRF SRP14 SRP9 SRSF10 SRSF2 SRSF7 SRXN1 SSB SSH3 SSU72 SSX2 ST13 ST6GAL1 ST6GALNAC2 ST7L STARD7 STAT5B STAT6 STIP1 STK11 STK36 STK38 STK4 STMP1 STRIP1 STT3A STX10 STX2 STX7 STXBP3 STYXL1 SUDS3 SUFU SUGCT SUGP2 SUGT1 SUMO2 SUMO3 SUPT4H1 SWI5 SWT1 SYNGR2 SYNJ1 SYNJ2BP SYNJ2BP-COX16 SYNM TACC2 TAF10 TAF11 TAF13 TAF1B TAF4 TAF5 TAGLN TALDO1 TARBP1 TAS2R5 TASOR TASP1 TBC1D1 TBC1D13 TBC1D19 TBC1D5 TBC1D9 TBC1D9B TBCA TBCC TBCEL TBX1 TBXA2R TCF19 TCFL5 TCOF1 TCP1 TCP11L1 TCTN3 TDP1 TEAD3 TECPR2 TEF TEFM TEN1 TENT5A TENT5B TERF1 TERT TEX15 TFAM TGOLN2 THADA THAP11 THAP6 THEM4 THNSL1 THOC7 THRA THYN1 TIA1 TICAM1 TICRR TIGD1 TIMM21 TIMM8A TIMMDC1 TINCR TLCD1 TLCD4-RWDD3 TLE3 TLE4 TM2D1 TM2D3 TM4SF1 TM7SF3 TM9SF2 TM9SF4 TMA7 TMBIM1 TMCC2 TMCO1 TMCO6 TMEM102 TMEM106C TMEM117 TMEM126B TMEM127 TMEM131 TMEM131L TMEM138 TMEM147 TMEM14A TMEM158 TMEM175 TMEM179B TMEM185B TMEM186 TMEM192 TMEM245 TMEM248 TMEM38B TMEM40 TMEM60 TMEM63B TMEM64 TMEM68 TMEM69 TMEM81 TMPPE TMSB10 TMT1A TMTC2 TMTC3 TMTC4 TNF TNFAIP3 TNFRSF10D TNNC1 TNRC6A TNS1 TNS4 TOB1 TOGARAM1 TOGARAM2 TOMM34 TOMM40L TOMM5 TONSL TOP2A TOP2B TOP6BL TOPBP1 TP53I3 TPCN1 TPM1 TPRG1L TPRKB TPST2 TRAF5 TRAPPC1 TRAPPC12 TRAPPC2 TREX2 TRIM14 TRIM21 TRIM34 TRIM47 TRIM52 TRIM73 TRIML2 TRMT10A TRMT10C TRMT11 TRMT112 TRMT13 TRMT5 TRNAU1AP TRNP1 TRNT1 TRPM7 TRUB2 TSACC TSC1 TSEN2 TSEN54 TSFM TSHZ1 TSHZ2 TSLIG3B TSPAN12 TSPYL1 TTC21B TTC4 TTF2 TTI1 TTI2 TTLL5 TTYH3 TUBD1 TUBGCP4 TUSC2 TUT1 TUT7 TWSG1 TXN TXNDC17 TYRO3 UBA52 UBB UBE2L3 UBE2Q1 UBE2T UBE2V2 UBE2W UBFD1 UBL4A UBQLN4 UBR7 UCP3 UFC1 UHMK1 UNC13B UNC45A UPK3BL1 UQCC2 UQCC6 UQCRB UQCRC2 UQCRQ URB2 URGCP-MRPS24 URI1 USP12 USP21 USP28 USP31 USP33 USP45 USP46 USP48 USPL1 UTP14C UTP25 UTP3 UXS1 VAMP8 VANGL1 VAT1 VAV3 VCF2 VCL VDAC3 VGLL3 VIPAS39 VKORC1 VPS18 VPS26B VPS29 VPS35 VPS45 VPS52 VPS54 VPS8 VSIG10 VTI1B VWDE WASF1 WDCP WDHD1 WDR11 WDR3 WDR37 WDR47 WDR48 WDR82 WDR83OS WDR89 WEE1 WIPF1 WNT7B WRAP53 WRAP73 WSB2 XPO1 XPO5 XPO6 XPO7 YBEY YBX1 YBX3 YIF1A YTHDC2 YTHDF2 YTHDF3 YWHAH ZBED5 ZBED8L ZBTB18 ZBTB26 ZBTB33 ZBTB34 ZBTB37 ZBTB42 ZBTB43 ZBTB44 ZBTB46 ZC3H12A ZC3H13 ZC3HAV1 ZCCHC10 ZCCHC2 ZDHHC13 ZDHHC16 ZDHHC2 ZDHHC5 ZDHHC6 ZDHHC8 ZFC3H1 ZFP62 ZFYVE16 ZFYVE21 ZHX1 ZMAT2 ZMAT3 ZMPSTE24 ZMYM1 ZMYM3 ZMYM4 ZNF138 ZNF143 ZNF169 ZNF17 ZNF239 ZNF254 ZNF28 ZNF286A ZNF337 ZNF34 ZNF341 ZNF343 ZNF417 ZNF488 ZNF503 ZNF512 ZNF519 ZNF574 ZNF589 ZNF638 ZNF668 ZNF672 ZNF692 ZNF704 ZNF776 ZNF782 ZNF800 ZNF831 ZNF852 ZNF860 ZNFX1 ZNG1B ZNRF2 ZSCAN9 ZSWIM1 ZSWIM3
Column: 41467_2026_70679_MOESM4_ESM.xlsx-Figure_S2C-Gene_name

Paper: PMC13139612
